Source: Rummagene, which extracts columns of genes from supplementary tables. Genes are given as human symbols even where the study used another organism, and not in the table's order.

Genes (11): ABCA1, ABCG1, APOC1, APOC2, APOE, FADS1, LDLR, NR1H3, PLTP, SCD, SREBF1
Column: 1479-5876-6-59.nxml--Gene_Symbol
Caption: PBMC were purified from normal human donors and treated in culture with either vehicle (0.**1**)  Up-Regulated Human Peripheral Blood Biomarkers of LXR-623 ActivityABCG1SCDABCA1APOC1SREBF1PLTPAPOC2LDLRNR1H3FADS1APOE

Paper: PMC2576083
